Paper: PMC11014952
Gene lists read by software from the paper's tables and supplementary files (Rummagene). Names were converted to human gene symbols, whatever the organism studied; row order is not kept.

Column: 41598_2024_59157_MOESM15_ESM.xlsx-Table_S11-Unnamed_3
Genes (137): SRBD1 TFF1 ABLIM1 LVRN PARD6G CPPED1 PRDM6 MYLK2 DRAXIN STAC NMNAT2 KLHL20 ERI3 FLNC SERPINA6 NRG4 FHAD1 COL2A1 HPSE2 FRZB TJP1 ONECUT1 KLHL36 NLGN1 EIF2AK3 SYN3 IDE SPMIP7 BACE2 PIEZO2 MARVELD2 ITPR1 ADGRV1 MED12L DIAPH3 HP1BP3 TMEM72 MPPED1 MAPRE2 RAPGEF1 CNTN5 ROBO3 BMP6 SLC17A5 AFF1 WDR70 RASGEF1A INPP5A B4GALT6 CAPN2 EXOC6B GRID1 BRMS1L CHCHD3 FLYWCH1 SYCP2 NCOA6 CDK6 RNFT2 AFF3 CRLS1 SPINT2 GRK3 MPHOSPH10 RARRES1 WWOX CDH7 ARHGAP28 ZNRF3 NRXN3 SNX13 NRXN1 DESI2 MCU SCLY ITSN1 MED25 MACROD1 PLCD3 PYROXD2 PASK PDE4D LRRC8A LIPI NCDN FANCD2OS SFMBT2 SPTBN1 AGFG2 UBR5 VGLL4 FGD5 ETV6 TMEM245 DST CCAR1 NDEL1 DOCK1 CCDC85C GPR176 CNNM2 LEF1 GREB1 ARMH3 PLD2 CLEC12A GOLGA4 NT5DC4 PPM1H GRIK2 HMCN2 PCCA DGKG CIDEB ADGRL3 COL18A1 ADAMTS12 PLCD1 FBXL7 MAPK1 ANKRD33B PDE1C NPTN FAF1 TBC1D4 BCAR3 NEO1 PHACTR3 ZNF385B CAMTA1 CATSPERE SYT1 HUS1 SDHAF3 SMYD3 RAB36 LRRC38
